Paper: PMC11563688 (part 8 of 11)
Gene lists read by software from the paper's tables and supplementary files (Rummagene). Names were converted to human gene symbols, whatever the organism studied; row order is not kept.

Column: jci-134-173448-s014.xlsx-IC12-gene
Genes (1396): AARS1 ABCE1 ABCG1 ABHD16A ABHD8 ABRACL ACAA2 ACADL ACADS ACAP1 ACAP2 ACBD3 ACBD7 ACIN1 ACOT9 ACYP1 ADAM17 ADCY7 ADD1 ADD3 ADGRE5 ADGRG5 ADH5 ADIPOR1 AGO2 AGTPBP1 AHCTF1 AHCYL2 AHNAK AKAP9 AKT1 AKT2 ALOX5 ALYREF AMFR ANAPC1 ANAPC2 ANKIB1 ANKRD10 ANKRD12 ANKRD17 ANKRD26 ANKRD54 ANP32A ANP32B ANTXR2 AP3M1 APBB1IP APEH APEX1 APLP2 APPL1 APTX AQP1 ARAP2 ARCN1 ARF3 ARFGEF1 ARFGEF2 ARG1 ARHGAP10 ARHGAP18 ARHGAP31 ARHGAP5 ARHGDIA ARHGEF12 ARHGEF18 ARHGEF3 ARHGEF6 ARID1A ARID4B ARL1 ARL5A ARL5C ARL6IP1 ARL6IP4 ARPC5L ARPP19 ARRB2 ARSB ASB2 ASB3 ASCC1 ASH2L ASXL1 ASXL2 ATAD2B ATF2 ATF6 ATF7 ATG101 ATG16L2 ATIC ATL3 ATM ATMIN ATP1A1 ATP2A3 ATP2B1 ATP6V1B2 ATP6V1D ATRAID ATRX ATXN7L1 ATXN7L3B AUP1 AVPI1 AZI2 AZIN1 BACH2 BAG5 BAK1 BASP1 BAX BAZ1A BAZ2B BCKDHA BCL11B BCL7B BECN1 BGN BICRAL BIN1 BIN2 BIRC6 BOLA3 BORCS5 BPGM BPNT2 BPTF BRAF BRD3 BRD7 BRD9 BRI3 BRI3BP BROX BRWD1 BST2 BTBD7 BTG1 BZW1 C12orf57 C1GALT1 C1QC C1QTNF12 C2CD3 CAB39 CAD CALCA CALD1 CALM3 CALR CAMK1D CAMK2N1 CAMK4 CAMKK2 CAMTA1 CAMTA2 CAPG CAPN7 CARHSP1 CASP4 CASP8 CAVIN1 CBX4 CC2D1B CCDC12 CCDC124 CCDC6 CCDC66 CCDC69 CCDC80 CCL1 CCN2 CCNC CCNI CCNK CCR2 CCT4 CD2 CD226 CD247 CD27 CD274 CD37 CD44 CD48 CD52 CD74 CD81 CD82 CD84 CD96 CDC16 CDC37 CDC40 CDC42BPA CDC42EP3 CDH10 CDK11B CDK12 CDK6 CDKN1A CDKN2D CDT1 CDV3 CEBPB CEBPZ CENPQ CEP170 CEP350 CEP57 CEPT1 CERS4 CETN2 CFAP20 CFAP97 CGAS CGGBP1 CGRRF1 CHD3 CHD8 CHFR CHKA CHM CHMP5 CHORDC1 CHSY1 CHTOP CIRBP CIRSR CIZ1 CLCN3 CLN5 CLPX CLTB CMC1 CMPK1 CMTM6 CNIH4 CNNM3 CNOT4 CNOT6L CNP CNPY3 CNRIP1 CNST CNTN1 COA3 COA4 COLGALT1 COMMD10 COMMD4 COP1 COPA COPS4 COPS7A COPZ1 COQ10B COQ7 CORO2A CORO2B COX10 COX20 COX6C COX7A2 COX7B CPD CPSF6 CREB1 CREBRF CREM CRLF2 CROT CRYBA4 CSDE1 CSE1L CSF2 CSNK1G2 CSNK1G3 CSPP1 CTDSP1 CTDSP2 CTNNBL1 CTSC CTSW CUEDC1 CUEDC2 CUTC CWC25 CXCL10 CXCL2 CXCR4 CXCR6 CYRIB CYTH4 CYTL1 DACH2 DAD1 DAP3 DAXX DCAF11 DCAF8 DCK DCN DCP2 DCPH1 DCTN3 DCTN4 DDX17 DDX39A DDX3X DDX41 DDX46 DDX5 DEDD2 DENND1B DENR DERL2 DEXI DGAT1 DGCR2 DHPS DIPK1A DIS3L2 DKC1 DMD DNAJA1 DNAJB1 DNAJB11 DNAJB14 DNAJB6 DNAJC10 DNAJC25 DNAJC3 DNAJC7 DNTTIP1 DOCK10 DOCK11 DOCK5 DOCK8 DOK2 DPH5 DPM2 DRAP1 DSEL DST DTNB DTNBP1 DTYMK DUSP1 DUSP2 DUSP3 DUSP4 DUSP6 DYNLL2 DYNLRB1 DZIP3 EBPL ECI2 EEPD1 EGR1 EI24 EIF2AK1 EIF2B5 EIF2S2 EIF3F EIF4A2 EIF4H EIF5A ELOVL5 EMD EMG1 ENSA ENY2 ERAP1 ERCC6L2 ERGIC2 ERH ERICH1 ERN1 ERO1A ESYT2 ETAA1 ETFDH ETS1 EVI2A EXOC1 EXOC3 EXOSC7 EXT2 EZH1 F2R FAAH FAF1 FAIM FAM174A FAM193A FAM219B FAM53B FAU FBXO3 FBXO45 FCER1G FDXR FER FERMT2 FES FGD3 FHL1 FHOD1 FKBP3 FLII FMNL1 FN1 FNDC3A FOSB FOSL2 FOXK1 FOXN2 FOXP1 FOXP4 FRA10AC1 FRMD4B FUNDC2 FURIN FUS FXN FYN FYTTD1 GABPB2 GALNT1 GALNT11 GALNT6 GAS6 GAS7 GBA1 GID4 GIMAP5 GIMAP6 GIMAP8 GIT2 GLG1 GLMP GLO1 GLS GNA11 GNAS GNE GNG2 GOLGA1 GOLGA4 GOLGB1 GOLT1B GOSR1 GOT1 GPATCH2 GPATCH8 GPBP1 GPBP1L1 GPD1L GPR171 GPR183 GPRASP1 GRIPAP1 GSK3A GSK3B GSN GSPT1 GSTO1 GTF2A1 GTF2H1 GTF3A GTF3C6 GXYLT1 H2AJ H2AX H2AZ1 H3-3B HADHA HAUS6 HBP1 HCFC1 HDAC7 HDGFL2 HEATR3 HELZ HEMK2 HERC1 HERC2 HERC6 HERPUD1 HES1 HEXA HGSNAT HIBADH HIF1A HILPDA HIPK1 HIVEP1 HK1 HLF HLTF HNRNPC HNRNPDL HNRNPH1 HNRNPH2 HNRNPH3 HNRNPM HNRNPU HNRNPUL1 HOMER1 HOOK1 HOPX HS3ST1 HSD17B4 HSP90AB1 HSP90B1 HSPA1B HSPB1 HSPBP1 HSPE1 HYPK ICOS ICOSLG ID2 IDE IDH3A IDH3B IDNK IDS IER2 IER5 IFFO2 IFITM3 IFNAR1 IFRD1 IFT25 IGF1R IGFBP5 IGFBP7 IGSF5 IK IKBKB IKZF1 IKZF2 IKZF5 IL17RE IL18R1 IL27RA IL2RA IL2RG IL33R IMP3 IMP4 IMPA1 IMPDH2 ING1 ING4 INPP4B INSR INTS1 INTS3 IPMK IQGAP1 IQGAP2 IRF2BP2 IRS2 ISG15 ITGA5 ITGAV ITGB1BP1 ITGB3BP ITK ITPKB ITPR1 ITPR2 ITSN1 ITSN2 JAG1 JAKMIP1 JARID2 JDP2 JMJD1C JMY JUND KANSL2 KAT6A KCNA3 KCNK5 KCTD10 KCTD12 KDELR2 KDM4A KDM4C KDM5A KDM6A KDM6B KDSR KIN KLF10 KLF2 KLF3 KLF4 KLF6 KLF9 KMT2A KMT2B KMT2C KMT2D KNOP1 KRAS KRCC1 KRI1 LAMB3 LAMTOR1 LAMTOR5 LANCL1 LARGE1 LARP1 LARP4B LAX1 LCP1 LEF1 LEO1 LGALS3BP LIF LIMK2 LIN37 LIPA LMNA LMO4 LONP2 LPXN LRBA LRP6 LRPAP1 LRRC58 LRRCC1 LSG1 LSM3 LSM6 LTA4H LTB LTBP4 LTN1 LY6E LY6S LZTFL1 MACF1 MACROH2A1 MAN1A2 MAP1LC3A MAP4K2 MAP4K4 MAP4K5 MAPK9 MARCHF2 MARCHF7 MARVELD1 MAST4 MAZ MBD1 MBNL1 MBTD1 MBTPS2 MCM5 MCRIP1 MCU MCUR1 MDFIC MDH1 METAP1D METAP2 METTL14 METTL16 METTL5 MFAP4 MFAP5 MFHAS1 MGP MIA2 MICAL1 MICALL1 MID1IP1 MINDY1 MINK1 MITD1 MKKS MKLN1 MKNK2 MLEC MLX MLXIP MMD MNS1 MOB4 MPRIP MRPL10 MRPL16 MRPL18 MRPL19 MRPL21 MRPL23 MRPL28 MRPL4 MRPL48 MRPL52 MRPL58 MRPS18B MRPS26 MTMR12 MTMR3 MVB12B MYADM MYD88 MYH9 MYL12A MYL9 MYLIP MYO1E MYO1F MYO1G NAA20 NADK2 NAMPT NCLN NCOA7 NCOR1 NCOR2 NDUFA12 NDUFB11 NDUFB3 NDUFS1 NDUFV2 NEDD4 NEMF NEURL3 NFATC1 NFATC3 NFIL3 NFKBIA NFKBID NIPAL3 NIPBL NIPSNAP3B NISCH NKG7 NOLC1 NOP10 NOP58 NOSIP NPC1 NPNT NR4A1 NR4A2 NR4A3 NRGN NRIP1 NRP1 NSD1 NSD3 NSF NSMCE3 NSMCE4A NSUN2 NSUN5 NSUN6 NT5C3A NT5E NUDCD2 NUMA1 NUP214 NUP50 NUTF2 NXPE3 ODC1 ODF2 OGDH OGT ORAI1 ORC3 OS9 OSBP OSBPL2 OSBPL3 OSBPL5 OTUD1 OXSR1 P2RY10 PACS1 PAICS PAIP2 PAK2 PANK3 PARP14 PARP4 PARP9 PAXBP1 PBRM1 PCF11 PCIF1 PCM1 PCNT PCNX3 PCSK1 PCYT1A PCYT2 PDCD1 PDCD4 PDE5A PDE7A PDE7B PDHA1 PDHB PDIA4 PDIA6 PDLIM1 PDLIM5 PDS5A PDZD8 PEAR1 PELI1 PELO PER1 PFDN6 PGS1 PHACTR2 PHF1 PHF20L1 PHF3 PHF8 PHIP PHLDA1 PHOSPHO2 PHRF1 PHTF1 PI16 PI4K2A PICALM PIGF PIGP PIK3CD PIM3 PIP5K1B PIP5K1C PKNOX1 PLAUR PLCB3 PLCB4 PLEC PLEKHB2 PLEKHG3 PLIN3 PLS3 PMPCA PMPCB PNISR PNN PNPT1 PNRC1 PNRC2 PODNL1 POLG2 POLK POLR1A POLR2B POLR2H POLR3A PON2 PPM1A PPM1D PPM1H PPP1R12A PPP1R2 PPP1R7 PPP1R9B PPP2CB PPP2R5E PRCP PRDX5 PRDX6 PREX1 PRICKLE3 PRKAG1 PRKAR1A PRKCSH PRKRIP1 PRKX PRP4K PRPF18 PRPF31 PRPSAP1 PRRC2C PSEN2 PSMA2 PSMA5 PSMB10 PSMB7 PSMC5 PSMD12 PSMD6 PSME3 PTGES3 PTGIR PTMS PTPN1 PTPN13 PTPN2 PTPN9 PTPRA PTPRCAP PTRHD1 PTTG1IP PUM2 PURB PXN PYGB R3HDM1 RAB11FIP1 RAB12 RAB27A RAB3GAP1 RAB5A RABAC1 RABEP1 RABGAP1 RABGAP1L RABGEF1 RAC2 RAD17 RAD23A RAF1 RALGAPB RALY RAMP3 RAP1B RAPGEF1 RAPGEF6 RARG RASAL3 RASSF1 RASSF5 RB1 RBBP4 RBBP7 RBCK1 RBM22 RBM25 RBM28 RBM3 RBM48 RBM7 RBMS1 RBX1 RCAN2 RCSD1 REEP5 REL RELL1 RETREG1 RETREG2 RFC1 RFK RFTN1 RGL2 RGS1 RGS10 RGS19 RGS2 RIC1 RINT1 RIPK1 RIPOR2 RLIM RNASEH2C RNASEL RNF114 RNF166 RNF167 RNF187 RNF19A RNF20 RNF44 RNF7 RNPEPL1 ROMO1 RPA1 RPF1 RPGRIP1 RPL10 RPL11 RPL21 RPL22L1 RPL24 RPL29 RPL30 RPL32 RPL34 RPL35 RPL36 RPL36A RPL36AL RPL37 RPL38 RPL39 RPL41 RPL6 RPL8 RPN1 RPN2 RPS10 RPS13 RPS15A RPS19 RPS20 RPS21 RPS24 RPS26 RPS27A RPS28 RPS4X RPS6KA1 RPS6KB2 RPS8 RRAGA RRBP1 RRP7A RSU1 RTCB RTN3 RWDD1 S100A11 S1PR4 SACM1L SAFB SAFB2 SAMD4B SAMHD1 SAP18 SARNP SART1 SAT1 SBF2 SBNO1 SCAF11 SCAF8 SCAPER SCML4 SCP2 SDE2 SDF2L1 SDHA SDHAF1 SEC11C SEC61B SEC61G SEL1L SELENOI SELENOS SENP3 SENP6 SENP7 SEPTIN1 SEPTIN11 SEPTIN9 SERINC1 SERPINF1 SERTAD1 SESN3 SETD7 SF3A2 SFPQ SFRP2 SFT2D2 SH2D2A SHARPIN SHPRH SIDT2 SIN3B SKI SKIL SLAIN1 SLC12A6 SLC15A2 SLC1A5 SLC25A11 SLC25A36 SLC25A5 SLC2A3 SLC39A6 SLC39A7 SLC3A2 SLC44A2 SLC4A7 SLC5A3 SLC6A6 SLC7A1 SLF1 SLF2 SLFN5 SLK SMAD3 SMARCA2 SMARCA4 SMARCA5 SMARCAD1 SMARCC2 SMARCE1 SMC5 SMIM11 SMIM12 SMIM8 SMNDC1 SMPDL3A SMS SMURF2 SNAP23 SND1 SNIP1 SNRNP25 SNRNP40 SNRPD2 SNRPG SNX10 SNX2 SNX5 SOCS2 SOCS3 SOCS5 SOD1 SON SORL1 SOS2 SPARC SPAST SPCS1 SPECC1 SPG7 SPINT2 SPPL2A SPPL3 SPRY1 SPRY2 SPTAN1 SPTBN1 SPTY2D1 SRD5A3 SREK1 SRGN SRM SRP19 SRPK1 SRRM2 SRRT SRSF1 SRSF3 SRSF6 SSBP1 SSBP4 SSR4 ST6GAL1 STAB2 STAT1 STIP1 STK10 STK11 STK24 STK25 STK26 STK39 STK4 STRN3 STUB1 STX18 STXBP3 SUMO1 SUN2 SURF4 SUSD3 SVBP SVIL SWT1 SYNE3 SYNGR2 SYNRG TAF15 TAF1D TAF3 TAF5 TAGLN TAGLN2 TAOK3 TAPT1 TASOR2 TAX1BP1 TBC1D1 TBC1D10C TBC1D15 TBCK TBK1 TBL1X TCEAL9 TCERG1 TCP11L2 TENT5A TERF2 TERF2IP TES TET3 TEX9 TFAM TFDP2 TGFBI TGFBR2 TGS1 THAP11 THAP3 THOC7 THUMPD3 THY1 TIMP3 TIPARP TLE3 TLE4 TLK1 TM4SF1 TM9SF4 TMBIM6 TMED10 TMED2 TMED5 TMEM109 TMEM123 TMEM127 TMEM156 TMEM158 TMEM176A TMEM176B TMEM229B TMEM245 TMEM256 TMEM43 TMEM59 TMEM60 TMEM63A TMEM71 TMPPE TMSB10 TMX4 TNF TNFAIP8 TNFRSF12A TNFRSF18 TNFRSF25 TNIK TNRC18 TNRC6B TOB2 TOP2B TOP3B TOR1AIP2 TOX TP53 TPD52 TPGS2 TPR TPRG1L TRABD TRADD TRAFD1 TRAM1 TRAPPC11 TRAPPC5 TRIB1 TRIM39 TRIM44 TRIP11 TRMT11 TRNAU1AP TRPS1 TSC22D3 TSC22D4 TSLIG1 TSN TSNAX TSPAN32 TTC1 TTC3 TTC32 TTC33 TTC39B TTC4 TWSG1 TXLNG TXNDC17 TXNIP TXNL4A U2AF1 U2AF2 U2SURP UBA2 UBA5 UBA6 UBAC1 UBALD2 UBAP2 UBE2D1 UBE2E2 UBE2Q1 UBE2V2 UBE3C UBL5 UBR2 UBR3 UBR4 UBXN1 UCHL3 UCKL1 UCP2 UGP2 UHRF2 UIMC1 UNC119 UNC119B UQCR10 UQCRB UQCRC1 UQCRQ USE1 USP14 USP15 USP16 USP22 USP36 USP9X UTP11 UTP20 VAMP4 VARS1 VAV3 VCF1 VEZF1 VIM VPS13D VPS29 VPS37B VPS53 VRK1 WAPL WASF2 WBP11 WBP1L WDR44 WDR6 WDR82 WLS XAF1 XBP1 XPO7 XRN2 YBX3 YIPF5 YME1L1 YTHDC1 YTHDC2 YWHAB YWHAE YWHAG ZBTB10 ZBTB37 ZC3H12A ZC3H13 ZC3H7A ZC3HAV1 ZCCHC10 ZCCHC9 ZCWPW1 ZDHHC21 ZDHHC5 ZEB1 ZFAND2B ZFAND6 ZFC3H1 ZFP36L1 ZFP36L2 ZFP62 ZFP91 ZKSCAN3 ZMYM4 ZMYND8 ZNF106 ZNF292 ZXDC ZZZ3

Column: jci-134-173448-s014.xlsx-IC13-gene
Genes (1781): AAGAB AAMP ABCA13 ABCD2 ABCF1 ABHD5 ABI1 ABI3BP ABR ABRAXAS2 ABTB1 ACADSB ACADVL ACAP2 ACE ACIN1 ACLY ACOD1 ACOT7 ACOT9 ACOX3 ACSL1 ACTA2 ACTR3 ADAMTS2 ADD1 ADGRE5 ADH5 AEBP1 AFF1 AFF4 AGO2 AHCYL1 AHNAK AHSA1 AIMP1 AKR1A1 ALAS1 ALDH3B1 ALDOA ALKBH5 AMN1 ANAPC11 ANAPC13 ANAPC16 ANAPC5 ANGEL2 ANKRD12 ANP32A ANTXR2 ANXA11 ANXA2 ANXA5 AP1G1 AP1M1 AP1S2 AP2A2 AP3D1 AP3M1 APAF1 APC APOE APP AQP9 ARAF ARF5 ARFGAP2 ARFIP1 ARGLU1 ARHGAP15 ARHGAP17 ARHGAP18 ARHGAP31 ARHGAP45 ARHGDIA ARHGEF1 ARHGEF18 ARHGEF3 ARID1B ARID4A ARID4B ARIH2 ARL2BP ARL5B ARPC1A ARPC4 ARPC5L ARRDC3 ASAP1 ASNSD1 ASPRV1 ATE1 ATF3 ATF6 ATG101 ATG16L1 ATOX1 ATP11A ATP11B ATP13A3 ATP1A3 ATP2A2 ATP2C1 ATP5F1A ATP5F1D ATP5F1E ATP5IF1 ATP5MC1 ATP5MC2 ATP5MC3 ATP5ME ATP5PB ATP5PD ATP5PF ATP5PO ATP6AP2 ATP6V0A1 ATP6V1C1 ATP6V1D ATP6V1E1 ATP6V1G1 ATP8B4 ATRN ATRX ATXN1 ATXN2L ATXN3 AURKAIP1 AZI2 AZIN1 B2M B4GALNT1 B4GALT1 B9D2 BACE1 BACH1 BAG1 BAG6 BANF1 BASP1 BAX BAZ1B BAZ2B BBIP1 BCAP31 BCL2L1 BCL2L11 BCL6 BECN1 BGN BIRC6 BLOC1S1 BMPR2 BMS1 BNIP3 BOD1L1 BOLA2 BPTF BRAP BRD2 BRD3 BRD8 BRI3 BROX BRWD1 BSDC1 BST1 BTBD1 BTBD10 BTF3 BTF3L4 BTG2 BTK BUD31 C1QA C1QB C1QC C3 C5AR1 C5AR2 CAB39 CACUL1 CALD1 CALM2 CALR CAMP CANT1 CAPN7 CAPNS1 CAPZA2 CAPZB CARD6 CARD9 CASC3 CASK CASP4 CAST CAV1 CAVIN1 CAVIN3 CBFB CBX3 CBX4 CBX5 CCAR1 CCDC124 CCDC174 CCDC180 CCDC186 CCDC3 CCDC71L CCDC82 CCDC88B CCDC88C CCDC97 CCL24 CCL3 CCM2 CCN2 CCN5 CCND2 CCNL2 CCNT1 CCT2 CCT4 CCT7 CCT8 CCZ1 CD101 CD14 CD164 CD177 CD200 CD2BP2 CD300LB CD300LD CD302 CD34 CD53 CD63 CD68 CD74 CD81 CD82 CD93 CDC14A CDC34 CDC37 CDC40 CDC42BPA CDC42EP3 CDC42SE1 CDC50A CDK12 CDK13 CDK8 CDKN1A CDKN2D CEBPG CELF2 CENPA CEP170 CEP19 CEP350 CEPT1 CERS6 CETN3 CFAP43 CFDP1 CFH CFL1 CFP CGRRF1 CHD2 CHD7 CHIC2 CHMP2A CHPT1 CHST11 CHST15 CIB2 CIRBP CIRSR CITED2 CKS2 CLEC4E CLEC6A CLIC1 CLIP1 CLK4 CLN3 CLN5 CMAS CMIP CNBP CNIH4 CNN3 CNNM3 CNOT2 CNOT3 CNOT4 CNPPD1 CNPY2 CNTRL COA3 COA5 COL1A1 COL1A2 COL4A1 COL4A5 COLGALT1 COMMD1 COPA COQ10B COQ4 COX17 COX5B COX6A1 COX7A2 COX7C COX8A CPE CPEB4 CPED1 CPSF3 CPSF6 CREB5 CREBBP CREBL2 CREBZF CREG1 CRIP1 CRIPT CRK CRLF2 CRLF3 CRTC3 CRYBG3 CSF1 CSF2RA CSF2RB CSGALNACT2 CSNK1A1 CSNK1G2 CSNK2A1 CSNK2B CSPP1 CSRP1 CSRP2 CSTB CTCF CTDSP2 CTNNA1 CTNNB1 CTSA CTSB CTSH CTSL CTSS CUL1 CUL4A CUL4B CUX1 CWC25 CXCL12 CXCL2 CXCR1 CYB5A CYB5R3 CYBB CYCS CYFIP2 CYLD CYTH4 CYTL1 DAB2 DAP DAPP1 DBNL DCAF12 DCAF8 DCK DCN DCTN2 DCTN3 DCUN1D1 DDI2 DDIT3 DDX39B DDX46 DDX6 DDX60 DEDD2 DEGS1 DEK DENND1B DENND3 DENND4A DENND5A DGAT1 DGAT2 DGKA DGKD DHRS7 DHRS9 DHX15 DHX16 DHX40 DHX9 DIABLO DIAPH2 DIP2B DMD DMXL1 DNAJB1 DNAJB11 DNAJB6 DNAJC10 DNAJC13 DNAJC3 DNAJC5 DOCK2 DOK3 DPH3 DPM1 DPM3 DRAM2 DSTN DTD1 DTX3L DUSP1 DUSP16 DUSP6 DYM DYNC1H1 DYNC1I2 E4F1 EBI3 ECH1 ECM1 EDEM2 EEF1A1 EEF1B2 EEF1G EEF2 EEIG2 EFCAB14 EFHD2 EGR1 EHBP1L1 EHD1 EIF1AX EIF2S2 EIF3F EIF3H EIF3K EIF3L EIF4A1 EIF4A2 EIF4E2 EIF4ENIF1 EIF4G1 EIF4G2 EIF4G3 EIF4H EIF5 EIF5B ELAVL1 ELK4 ELL ELMO1 ELN ELOB ELOVL1 ELP1 EMB EMC2 EMD EMG1 EMILIN2 ENAH ENO1 ENSA ENTR1 EPC1 EPN1 EPRS1 ERH ERP29 ERP44 ERRFI1 ESD ESYT2 ETHE1 ETS2 ETV3 EVI2A EXOC1 EXOC6 EXOSC3 EXOSC5 F3 F5 FABP5 FAM111A FAM114A1 FAM133B FAM13B FAM168A FAM168B FAM174A FAM193A FAM220A FAM32A FAM50A FAR1 FAS FBN1 FBXO11 FBXO3 FBXO31 FBXW2 FGD4 FGFR1 FGFR1OP2 FGL2 FHL1 FKBP1A FKBP2 FKBP5 FLI1 FLII FLNA FLOT1 FMNL1 FMO2 FMR1 FN1 FNBP4 FNDC3B FNIP1 FOS FOSB FOXP1 FRAT2 FRG1 FRMD8 FRY FRYL FSTL1 FTL FUCA1 FURIN FXYD5 G0S2 GAB2 GABARAPL2 GADD45A GADD45G GALNT1 GALNT7 GAPT GAS6 GATAD2A GBP2 GCC1 GCNT2 GDA GDI1 GDI2 GET3 GFOD1 GFPT1 GGA1 GGCT GGNBP2 GID8 GIGYF1 GLA GLG1 GLIPR1 GLRX GLRX2 GLUD1 GLUL GMFB GNAQ GNAS GNB1 GNB2 GNG12 GNG2 GNGT2 GOLGB1 GOLPH3 GPATCH8 GPBP1L1 GPCPD1 GPR141 GPR65 GPX4 GRB2 GRIPAP1 GSDMD GSK3A GSN GSTM1 GTF2A2 GTF2H5 GXYLT1 H1-2 H2AZ1 H4C9 HACD2 HACD4 HAUS8 HBP1 HCFC1R1 HCFC2 HCLS1 HCST HDGF HDLBP HECTD1 HERC1 HERC2 HERPUD2 HGSNAT HHEX HIGD1A HINT1 HIPK1 HIVEP1 HIVEP2 HJURP HK2 HK3 HMGB1 HMGCL HMGN1 HMOX1 HNRNPA0 HNRNPA1 HNRNPA2B1 HNRNPA3 HNRNPD HNRNPLL HNRNPR HNRNPU HNRNPUL1 HNRNPUL2 HOOK3 HOPX HP HPCAL1 HPS3 HSBP1 HSD11B1 HSP90AB1 HSPA14 HSPA1A HSPA5 HTRA1 ICAM1 ID1 ID2 ID3 IDH1 IDH3G IDNK IER3 IFI27 IFI35 IFITM1 IFITM2 IFNAR1 IFNAR2 IFRD1 IFT20 IGBP1 IGF1 IGFBP4 IGFBP6 IGFBP7 IK IKZF1 IL10RA IL10RB IL13RA1 IL16 IL18RAP IL1B IL1RAP IL1RN IL6R IL6ST ILK ING1 ING2 INO80B INO80D INO80E INPP4A INSR IPCEF1 IPMK IPO7 IQCE IQSEC1 IRAK2 IRAK4 IREB2 IRF1 IRF2BP2 IRF7 IRF9 ISCU ISG15 ISY1 ISYNA1 ITCH ITFG1 ITGA4 ITGA8 ITGAL ITGAM ITGAV ITGAX ITGB1 ITGB5 ITGB7 ITSN2 JAK2 JUN KANSL1L KAT2B KCTD12 KCTD13 KCTD20 KDELR1 KDELR2 KDM5A KDM5C KDM7A KHSRP KIF1B KIF1C KIF21B KIF23 KIN KLC4 KLF13 KLF3 KLF4 KLF6 KLF7 KLF9 KLHL18 KLHL6 KLHL9 KMT2A KMT2B KMT2C KMT2D KMT5A KPNA4 KPNB1 KRI1 KRTCAP2 LAMTOR5 LAPTM4A LAPTM5 LARP4B LARS2 LBR LCN2 LCP2 LDHA LDLRAP1 LEMD3 LENG8 LFNG LGALS1 LGALS3 LGMN LHFPL6 LIMCH1 LIN7C LLPH LMBRD1 LMNA LMNB1 LMOD1 LNPEP LONP2 LOXL1 LPIN2 LPP LRG1 LRP1 LRP10 LRPAP1 LRRC58 LRRFIP1 LSM10 LSM12 LSM3 LSM4 LST1 LTB4R LTBP1 LTBP3 LTBR LTF LTN1 LUC7L3 LUM LY6E LYN LYRM2 LYST MAF MAFG MALT1 MAML1 MAN2A1 MANF MAP1LC3A MAP1LC3B MAP2K3 MAP3K11 MAP3K15 MAP4K2 MAP7D1 MAPK14 MAPK3 MARCHF1 MARCHF6 MARCHF7 MARCKS MARCKSL1 MARK3 MAT2A MAT2B MAX MBD6 MBNL1 MBNL2 MBP MBTD1 MCAM MCEE MCEMP1 MCTP1 MDH2 MDM2 MDM4 MED13L MED21 MED28 MED7 MEF2A METRNL MFAP4 MFAP5 MFF MFGE8 MGP MGST1 MICAL1 MICU1 MID1IP1 MIDEAS MIDN MIEN1 MIER1 MIF4GD MILR1 MINDY1 MKLN1 MKNK1 MKRN1 MLEC MLLT10 MLX MMP8 MOB1A MOB4 MON2 MORC3 MORF4L1 MOV10 MPC1 MPC2 MPEG1 MPZL3 MRFAP1 MRPL1 MRPL36 MRPL4 MRPL52 MRPL57 MRPS14 MRPS15 MRPS21 MRPS23 MRPS33 MSI2 MSRB1 MTCH1 MTPN MTUS1 MUSTN1 MVP MXD1 MXD4 MYD88 MYDGF MYL12B MYO1D MYO1F MYO9B MYSM1 NAA35 NAA50 NABP1 NACA NAP1L1 NARF NASP NAT9 NBEAL1 NBEAL2 NCAM1 NCF1 NCF2 NCF4 NCOA1 NCOA2 NCOA3 NCOA6 NDEL1 NDFIP1 NDFIP2 NDST1 NDUFA11 NDUFA13 NDUFA2 NDUFA3 NDUFA5 NDUFAF7 NDUFB2 NDUFB6 NDUFB9 NDUFS3 NDUFS4 NDUFV1 NEK7 NEK9 NEMF NEU1 NEURL3 NFAM1 NFATC3 NFE2 NFE2L2 NFIL3 NFKB1 NFKBIA NFKBID NFKBIZ NFYB NGDN NIBAN1 NIPA2 NIPBL NISCH NKTR NLRP3 NME1 NMI NOD1 NOL7 NOP9 NOTCH1 NOTCH2 NR1H2 NR2F2 NR4A1 NRDC NRF1 NSF NSRP1 NUCKS1 NUDT21 NUDT4 NUMA1 NXF1 OAT OAZ1 OAZ2 OGA OGN ORAI2 ORAI3 OSBPL8 OSBPL9 OSM OST4 OTULIN OTULINL P4HB PABIR1 PACS1 PAF1 PAK1IP1 PAK2 PAN3 PAPOLA PARK7 PARP10 PARP4 PARP9 PBRM1 PBX2 PBXIP1 PCBD2 PCBP1 PCBP2 PCGF5 PCNP PCNX1 PCYT1A PDCD10 PDCD2L PDCD4 PDCD6IP PDCL3 PDE4B PDHA1 PDK3 PDLIM5 PEDS1 PELI1 PER1 PET100 PF4 PFDN2 PFDN5 PFDN6 PFKFB4 PGAM1 PGD PGLS PGRMC1 PHC3 PHF12 PHF2 PHF23 PHF3 PHF5A PHF8 PHIP PHKG2 PHLDA1 PHLDA3 PHYH PI16 PIAS1 PID1 PIK3CG PIK3R5 PINK1 PIP4K2A PIP5K1B PITPNA PKD1 PKN2 PLBD1 PLCL2 PLEC PLEKHA2 PLEKHG3 PLEKHJ1 PLIN2 PLOD2 PLS3 PLSCR1 PLXDC2 PMAIP1 PMEPA1 PMP22 PNKD PNKP PNN PNP PNPLA7 PNPLA8 PNRC1 POLD4 POLR1D POLR2E POLR2G POLR2K POLR2M POMP POSTN PPIA PPIG PPIL4 PPP1CA PPP1CB PPP1R10 PPP1R12A PPP1R12C PPP1R15A PPP1R2 PPP1R3B PPP1R3D PPP2CA PPP2CB PPP2R5E PPP3CA PPP4C PPP4R1 PRDM2 PRDX1 PRDX6 PREB PRELID1 PRKAB1 PRKAR2B PRKCD PRKX PRMT9 PRPF18 PRPF39 PRPF40A PRR13 PRR7 PRRC2C PSMA1 PSMA3 PSMA5 PSMA6 PSMA7 PSMB10 PSMB2 PSMB4 PSMB5 PSMB7 PSMB8 PSMC5 PSMC6 PSMD13 PSMD2 PSMD8 PSME1 PSME2 PSPC1 PTEN PTGIS PTGS2 PTK2B PTMA PTMS PTP4A2 PTPN1 PTPN12 PTPN22 PTPN6 PTPRA PTS PTTG1IP PURA PURB PXK PYCARD PYGL QKI QSOX1 R3HDM1 R3HDM4 RAB10 RAB11A RAB11B RAB11FIP1 RAB11FIP4 RAB14 RAB1A RAB1B RAB20 RAB27A RAB2A RAB31 RAB32 RAB3D RAB44 RAB5A RAB5B RAB6A RAB8A RAB8B RABGAP1L RABGEF1 RAC2 RAD23B RAF1 RALY RAMAC RANBP1 RAP1A RAP1GDS1 RAP2A RAP2C RARRES2 RASA2 RASA3 RASGRP4 RASSF1 RASSF3 RASSF5 RB1CC1 RBBP4 RBBP7 RBM25 RBM3 RBM33 RBM38 RBM39 RBM43 RBM5 RBM8A RBMS1 RBP1 RBPJ RBPMS RBX1 RC3H1 RCHY1 RCN3 RCOR3 RDH12 RELA RER1 REST RFLNB RGCC RGS19 RGS2 RGS5 RHOG RIGI RILPL2 RIN3 RINL RIOK3 RIPK1 RLF RMND5A RNASE4 RNASEH2C RNASEL RNF10 RNF13 RNF130 RNF14 RNF145 RNF146 RNF149 RNF19B RNF20 RNF213 RNF216 RNF25 RNF34 RNF40 RNF5 RNF7 RNPC3 ROCK2 ROGDI ROMO1 RORA RP2 RPL11 RPL12 RPL13A RPL14 RPL15 RPL17 RPL18A RPL21 RPL22 RPL23 RPL24 RPL26 RPL27 RPL28 RPL31 RPL32 RPL35 RPL35A RPL36AL RPL37 RPL38 RPL4 RPL41 RPL7A RPN2 RPS13 RPS14 RPS15 RPS17 RPS18 RPS2 RPS21 RPS24 RPS25 RPS27L RPS29 RPS6 RPS6KA3 RPS6KB1 RPS7 RPS8 RPSA RRBP1 RRP1 RSAD2 RSBN1L RSRC2 RSRP1 RTN3 RTN4 RTP4 RUFY4 RUNX1 RUNX2 RWDD1 RXRB S100A10 S100A13 S100A4 S100A6 S100A8 S100A9 SAMD4A SAMD8 SAP30 SAR1A SARAF SART1 SAT1 SBDS SBNO1 SC5D SCAF11 SCAMP3 SCP2 SCRG1 SDF2 SDHA SDHB SEC11C SEC22B SEC24A SEC24B SEC31A SEC63 SEL1L SELENOK SELENOM SELENOP SELENOS SELENOT SELL SEMA4A SEMA4D SEMA6B SENP2 SENP7 SEPHS2 SEPTIN7 SERBP1 SERINC1 SERINC3 SERP1 SERPINE1 SERPINE2 SERPING1 SERTAD1 SERTAD3 SETD1B SETX SF3B5 SF3B6 SFT2D1 SFT2D2 SFXN5 SGMS1 SGMS2 SGPL1 SH2D3C SH3BGRL SH3BGRL3 SH3KBP1 SHC1 SHOC2 SIK1 SIKE1 SIPA1L2 SIVA1 SKIL SKP1 SLC12A6 SLC15A2 SLC15A3 SLC15A4 SLC16A3 SLC20A1 SLC22A15 SLC25A24 SLC25A28 SLC25A36 SLC25A4 SLC26A11 SLC27A4 SLC28A2 SLC2A1 SLC2A3 SLC30A9 SLC35A5 SLC39A1 SLC43A2 SLC66A2 SLC66A3 SLC6A13 SLC6A6 SLC71A2 SLC7A11 SLCO3A1 SLK SLMAP SLPI SLTM SMAD2 SMC1A SMCHD1 SMG1 SMG6 SMIM3 SMNDC1 SMOX SMPDL3A SMTN SNAPC5 SNRNP200 SNRPB SNRPC SNRPG SNU13 SNX10 SNX17 SNX6 SOAT1 SOCS1 SOCS3 SOD1 SOD3 SORL1 SOST SP1 SP110 SP140 SP3 SPAG7 SPARC SPATA13 SPCS2 SPECC1 SPG21 SPIN1 SPPL3 SPRYD3 SPTAN1 SPTBN1 SPTLC2 SPTSSA SRA1 SRGAP2 SRPK2 SRSF1 SRSF2 SRSF3 SRSF6 SSB SSBP1 SSR1 SSR4 SSU72 ST3GAL4 ST8SIA4 STAG2 STARD7 STAT1 STAT5A STK10 STK11 STK38 STRAP STT3A STUB1 STX11 STX4 STX5 STX7 STXBP2 STXBP3 STXBP5 SUB1 SUCLG1 SUCO SUDS3 SUMO1 SUMO2 SURF4 SVIL SVIP SYAP1 SYNCRIP SYNE1 SYS1 SYVN1 TAB2 TAF10 TAF11 TAF7 TAGLN TANK TAP1 TAP2 TAPBP TARM1 TASOR TBC1D10C TBC1D15 TBC1D23 TBCA TBCB TBCC TBCEL TBK1 TBPL1 TCEA1 TCN2 TCP11L2 TDRD7 TECR TENT5A TFE3 TFEB TFPT TGFB1 TGFBR2 TGIF1 THBS1 THOC2 THSD4 TIMM17B TIMP2 TIMP3 TIRAP TLE3 TLE4 TLE5 TLK1 TLN1 TLR6 TM4SF1 TM9SF2 TM9SF3 TM9SF4 TMCO1 TMED5 TMED7 TMEM106B TMEM123 TMEM127 TMEM154 TMEM156 TMEM160 TMEM165 TMEM219 TMEM234 TMEM243 TMEM41B TMEM50B TMF1 TMOD3 TMSB10 TMSB4X TMUB2 TMX1 TNF TNFAIP8 TNFRSF1A TNFRSF1B TNFSF13B TNKS2 TNRC6A TNRC6B TNRC6C TNS1 TOMM34 TOMM5 TONSL TOP1 TOP2B TOPORS TOX4 TPCN1 TPD52 TPGS1 TPI1 TPM2 TPM3 TPP2 TPR TRA2A TRAF3IP3 TRAPPC2L TRAPPC3 TRAPPC6B TREML2 TREML4 TRIM11 TRIM28 TRIM8 TRMT112 TRMT1L TRPC4AP TRPM7 TSC22D1 TSC22D2 TSC22D3 TSG101 TSLIG3C TSN TSPAN13 TSPAN4 TSPO TTC14 TTC7A TUBA1C TUBA4A TUT4 TUT7 TWF2 TWSG1 TXN TXN2 TXNDC5 TXNDC9 TXNL4B U2SURP UBA52 UBALD2 UBE2H UBE2I UBE2J2 UBE2L3 UBE2N UBE2Q1 UBE2R2 UBE2S UBE3A UBE4A UBL5 UBLCP1 UBN1 UBN2 UBP1 UBR2 UBR4 UBR5 UBTD1 UBTF UCHL5 UCP2 UFC1 UGCG UGGT1 ULK2 UNC119 UNC45A UNC50 UPP1 UQCC3 UQCC5 UQCR10 UQCR11 UQCRC2 UQCRH USO1 USP15 USP19 USP32 USP5 USP7 UTP3 VAMP3 VAMP4 VASP VAV1 VCAN VDAC1 VDAC2 VEZF1 VIM VPS26C VPS29 VPS36 VPS4B VRK3 VSIR VTI1B WASHC3 WBP1L WDFY3 WDR1 WDR26 WDR45 WDR45B WDTC1 WHAMM WIPI2 WNK1 WSB1 WTAP XBP1 XPA XPC XRN1 YAF2 YBX1 YEATS4 YIPF1 YIPF4 YTHDC1 YTHDF2 YWHAB YWHAE YWHAQ YWHAZ YY1 ZBTB20 ZBTB38 ZBTB42 ZBTB44 ZC3H14 ZC3H15 ZC3H7A ZDHHC18 ZDHHC20 ZFAND3 ZFAND5 ZFAND6 ZFC3H1 ZFP36L2 ZFP91 ZFR ZFX ZFYVE27 ZMIZ1 ZMYND8 ZNF292 ZNRF1 ZRANB1 ZYG11B ZYX
